Paper: PMC11753387
Gene lists read by software from the paper's tables and supplementary files (Rummagene). Names were converted to human gene symbols, whatever the organism studied; row order is not kept.

Column: CHEM-31-e202404000-s001.pdf-11-Atom_2
Genes (11): POLR3F, POLR3G, TBL1XR1, CD82, CKLF, NUCLEOLIN, PLAC8, POLR3H, SUPT20H, CDK5RAP1, MIEN1
